Paper: PMC11630003
Gene lists read by software from the paper's tables and supplementary files (Rummagene). Names were converted to human gene symbols, whatever the organism studied; row order is not kept.

Column: bbae628.nxml-Table_1-Gene_symbol; comprehensive_bioinformatics_and_machine_learning_analysis_bbae628.docx-1-Gene_Symbol
Genes (19): ACTL8, C10orf71, CGA, CKM, CSAG1, IBSP, KLHL1, MAGEA1, MAGEA12, MAGEA3, MUC2, MYH2, MYH7, MYL1, MYL2, NRAP, PPP1R3A, STRIT1, UCN3
